Paper: PMC4357130
Source: Rummagene, which extracts columns of genes from supplementary tables. Genes are given as human symbols even where the study used another organism, and not in the table's order.

Column: OMCL2015-792846.nxml--Gene_symbol
Caption: potential biomarker in IPAH patients [6]. The results are shown in Figure 2 and **Table 5**  Differentially expressed RNAs in IPAH patients compared to healthy volunteers (HV)(HV)CAB39SLC4A4PDE7APPARGC1ADEPDC1TMPOPCDH18ZNF208IL6RCEP85LCENPNHPGDNAA15ST18NKAIN2SEC23ANOX4ODF2LMBNL1TNKS2ZNF423ZNF117
Genes (22): PPARGC1A, CENPN, DEPDC1, ODF2L, ZNF423, NAA15, ZNF117, HPGD, PDE7A, NKAIN2, CEP85L, TNKS2, ST18, ZNF208, IL6R, CAB39, SLC4A4, MBNL1, NOX4, SEC23A, PCDH18, TMPO
